Source: Rummagene, which extracts columns of genes from supplementary tables. Genes are given as human symbols even where the study used another organism, and not in the table's order.

Genes (6): IDUA, HGSNAT, NAGLU, SGSH, GNS, IDS
Column: srep03041-s7.xls-Sheet57-Unnamed_1
Caption: Supplementary InformationS3

Genes (259): SRSF2, NUP160, HNRNPF, MRPL45, CENPH, EIF3L, NOP53, TRA2B, TRIM41, RPS9, PCLAF, AP4E1, PPM1G, PUS1, TRMT11, POLR2A, PPAT, BRI3BP, PLK1, HNRNPCL1, IGBP1, MRPS27, ITPR3, RFC3, SLC25A15, LARS2, FANCL, ITGA5, PIM3, CCT2, DDX39B, RPL12, CDC25A, RCC1, EXOSC8, ACTR6, FRAT2, OR52A1, KARS1, H1-10, UBE2D3, DMWD, TUFM, RCVRN, TEX10, MRPL2, PDCD2, CWF19L1, TRMU, SDHB, HMBS, MRPL42, PTGES3, PTGES2, TSEN54, GLOD4, MCM4, AMD1, RPL10A, NLE1, SRSF1, MRPS9, SAAL1, RRN3, RPL13A, RFC5, ARRB2, SEMA3F, SMN1, KGD4, FXN, LRPPRC, SAPCD2, USP39, ENOPH1, SLC25A3, DCLRE1A, RPS2, RPL4, SSRP1, STIP1, ANP32B, SLC5A6, HNRNPA3, LILRB2, DLAT, UTP14A, RPUSD2, NOLC1, JAGN1, NXT2, SHMT2, SLC6A5, TSR1, TOMM22, RCL1, MIX23, GJB3, GRPR, MATR3, CTSO, NCBP1, RPUSD1, TRABD, GNL3, BLM, KRT17, UNG, MAP1LC3A, NDUFAB1, ZNF511, NPM3, RBM10, C1QBP, TMEM33, EXOC6, METTL26, ALKBH2, RPIA, AFG2B, OSGIN2, ECSIT, SFXN1, WRAP53, SF1, PRDX3, MRPL50, CTCF, MRPL16, TSFM, TIPIN, EXOSC5, RCC2, NUP37, CCNB2, GYS1, NELFA, ABCC10, MCAT, PDCD2L, GATA2, POLR1H, NUP88, IRF7, PDCD11, HNRNPM, PDSS1, AP1AR, EBPL, CPSF3, TFAM, SORD, MTFP1, UBE2N, SMN2, TMPO, EIF4E, SLC18B1, SRSF10, TGDS, BCS1L, IRF2, CISH, RANBP1, MRPL44, SRRT, TAF5, SNRPA, SKP2, FAM117B, MRPS18C, IFNAR1, NOA1, SATB1, CNOT1, SNRPA1, BRIX1, RSL1D1, MCCC2, WDR59, MED28, DCTPP1, MTHFD2, CIAO2A, ANAPC5, NDUFA9, NOB1, EIPR1, DUS2, AOC2, CDT1, DDX28, PNPT1, ACP1, SEC31A, SLC18A2, MRPL12, ORC2, NUDT21, RSL24D1, STK26, NASP, TIAL1, PTCD3, KIF9, SPOUT1, KATNB1, SFXN4, OGG1, COQ8A, HNRNPR, YDJC, SART3, RPS6, MTRF1, MRPS34, TFB1M, BRD3, DDX54, CBR4, MRPL28, TTLL12, RPL6, TOP1, CYB5B, MRPL4, MCM7, ELOVL6, PROS1, POLR1D, UBALD2, MRPS31, MRM3, NKRF, CAPN15, OXSM, F12, MRPL38, MRPL30, MRRF, SLC25A19, UQCRC2, MRPS30, NMU, RPUSD4, CWC27, PCBP1, HNRNPA1L2, CDCA7, IDH3A, SLC25A10, TKFC, HNRNPA2B1, DGCR8, CBX2, EWSR1, NAT10, TMEM186, CS
Column: srep03041-s6.xls-ELK4-Gene_Symbol; srep03041-s6.xls-GABPA-Gene_Symbol; srep03041-s6.xls-E2F1-Gene_Symbol; srep03041-s6.xls-E2F_03-Gene_Symbol; srep03041-s6.xls-E2F_02-Gene_Symbol
Caption: Supplementary InformationS2

Genes (149): NAGK, CYTH3, PTTG1IP, NMT2, NUAK1, KIRREL1, CCDC92, MRAS, ROR1, CENPF, COL5A1, DHCR24, LPP, IL6ST, TMEM127, ATP6V1D, OPTN, ITSN1, PXDC1, COL4A1, ZFP36L1, ADCY9, RHOC, AGRN, PIN4, ETV2, YPEL5, P3H2, TAGLN, ITGAV, CLIP4, LOXL2, MYL6, PLK2, PDGFC, DST, BBS1, NCS1, TPM1, NCSTN, FNDC3B, ZNF281, CHST3, SGCE, HIF1A, NABP1, HERPUD2, GSTM5, RABAC1, MFGE8, SPTAN1, GALNT10, ZMYND8, GRAMD2B, ANO10, CCN1, KANK2, PPIL1, ABRAXAS1, MYL9, NDST1, RASAL2, TP53INP2, STK38, TAPBP, MYLK, PURB, MARCKS, ARF4, DIP2C, DLGAP4, CAMSAP2, TRAM2, CALD1, LHFPL6, AMOTL2, ANLN, ATP1A2, CLIC4, MAGED2, CNN3, GNG12, MAP7D1, HOMER3, TMED9, TMEM184B, ACAD8, RALGPS2, SEC31A, ITGB1, ANK2, CREB3, GLS, LIPA, PLXND1, CCSER2, GPR176, YIPF5, HYI, RNF11, MACF1, LAMB2, LAMC1, MIA2, PDLIM7, TRIO, TAX1BP1, PRICKLE2, RNF19A, TBC1D2, SNAPC1, FOSL2, AKAP8, HSD17B8, EXT1, PCDHB11, DEGS1, UTRN, NAV1, ZNRD2, MYH9, CYP1B1, ATOSB, FERMT2, ATP6V1E1, ACTN1, BMPR2, KCND2, FUT4, CD59, P4HA2, RBMS1, DUSP3, LRP12, MAPKAPK2, RGS7BP, ZFAND3, ATP2A3, SLC30A1, SST, RHOA, TIMP2, DPP3, IQGAP3, CCN2, FKBP9, FHL1, PPP2R3A, QSOX1
Column: srep03041-s6.xls-Egr1-Gene_Symbol; srep03041-s6.xls-SP1-Gene_Symbol
Caption: Supplementary InformationS2

Genes (279): BRI3BP, DCLRE1A, LARS2, AP1AR, PTCD3, CCT2, SNRPA, MRPL4, RFC5, MCCC2, RCL1, MLYCD, IMMT, NUP160, SRRT, SAAL1, NAT10, PDCD11, RPS9, CDC25A, CENPH, SRSF1, TGDS, MRPL38, NOP53, KGD4, CBR4, SKP2, MATR3, COQ8A, WDR59, F12, ANKS6, DLAT, C1QBP, RPUSD4, RPS6, MRPS18C, RBM10, MCM7, SLC37A4, RPS2, ACP1, IRF7, TTLL12, MRPL42, GNL3, UBALD2, FRAT2, NMU, RPL13A, IGBP1, NXT2, NPM3, NASP, TKFC, GEMIN4, GJB3, MRPL28, MTRF1, SART3, OSGIN2, SLC18A2, HNRNPA1L2, MED28, SLC18B1, ANAPC5, TSEN54, TOMM22, TRA2B, HOMER1, EIF4E, SRSF2, TOP1, ESRRA, UBE2N, HNRNPF, DDX54, RRN3, ANP32A, ZNF511, SLC25A19, MRPS9, EWSR1, BRD3, METTL2A, EXOC6, TRMU, NUP37, CS, PNPT1, CDCA7, LRPPRC, SF1, PHB2, TMPO, HNRNPCL1, FANCL, STIP1, TFAM, CNOT1, RPL10A, CBX2, MRPL2, SDHB, MCAT, DDX28, POLR1H, CYB5B, MRPS34, EIF4B, SEMA3F, RPL6, KARS1, ORC2, GYS1, SSRP1, CLUH, EXOSC8, OR52A1, MTHFD2, AFG2B, IDH3A, UNG, GRPR, EIPR1, RANBP1, UBE2D3, KATNB1, MRM3, TAF5, RPUSD1, RSL1D1, CAPN15, TIPIN, SEC31A, FBRSL1, SATB1, DUS2, MCM4, IFNAR1, RCC1, SLC25A3, ACTR6, RCVRN, EXOSC5, NCBP1, PLK1, ABCC10, LILRB2, ELOVL6, NELFA, TUFM, MRPL50, PRDX3, TMEM186, HNRNPR, PCBP1, TRIM41, CCT7, WRAP53, RPIA, MAP1LC3A, ITPR3, ISOC1, HNRNPM, ARRB2, RPL4, DCTPP1, MRPL44, PDSS1, AP4E1, TFB1M, MRPS30, SLC25A15, TSR1, MRRF, USP39, HNRNPC, BRIX1, CIAO2A, PDCD2L, NDUFAB1, SLC25A10, ANP32B, PPM1G, PAICS, PRIM1, RCC2, H1-10, SORD, SFXN1, TWNK, SMN1, SRSF10, CWC27, DMWD, CCNB2, CDT1, SNRPA1, OGG1, TRMT11, OXSM, SAPCD2, ITGA5, UTP14A, PUS1, METTL26, GLOD4, HNRNPA2B1, CWF19L1, NUP88, PDCD2, EIF3L, NUDT21, ENOPH1, PIM3, DGCR8, PROS1, AMD1, DHODH, HNRNPA3, DDX39B, RPUSD2, BLM, SMN2, SLC6A5, MIX23, NOB1, SLC5A6, MRPL30, NOLC1, GATA2, TSFM, PPAT, ECSIT, TEX10, PTGES2, IL17C, HNRNPA1, NLE1, RFC3, MRPL16, YDJC, AOC2, NDUFA9, TIAL1, CPSF3, EBPL, RSL24D1, ALKBH2, NKRF, MRPS31, IRF2, SFXN4, ITGA11, FXN, CISH, BCS1L, SHMT2, JAGN1, FAM117B, TRABD, POLR2A, SPOUT1, RPL12, KIF9, PTGES3, MAIP1, POLR1D, TMEM33, NOA1, STK26, SVIP, PCLAF, MRPS27, UQCRC2, CTCF, ULK3
Column: srep03041-s5.xls-Possitive_correlated_top_genes-Ensembl_Gene_ID
Caption: Supplementary InformationS1

Genes (280): RPL13A, PLK1, MRPL2, PUS1, CCNB2, PRIM1, FRAT2, IGBP1, TRMU, UQCRC2, HNRNPR, MRPL30, MRPL50, SRSF2, CBR4, RCC1, RANBP1, TRA2B, SLC25A15, ELOVL6, PTGES2, TRABD, PPM1G, GYS1, MRM3, NAT10, MCM4, SLC25A3, MRPS30, MAP1LC3A, OGG1, BRI3BP, TRIM41, RPL4, ALKBH2, NCBP1, ENOPH1, SFXN4, FAM117B, METTL2A, PIM3, BLM, CYB5B, DDX54, CISH, SVIP, NUP37, ITPR3, RPUSD4, HNRNPCL1, MRPS18C, C1QBP, MRPL42, NMU, HOMER1, PROS1, HNRNPA2B1, EWSR1, DCTPP1, CNOT1, OXSM, ZNF511, SRRT, TEX10, HNRNPA3, SEMA3F, TMEM33, SLC5A6, MRPL28, MATR3, EIPR1, LARS2, MTHFD2, SMN2, CS, ANAPC5, RFC3, JAGN1, ORC2, RFC5, AP1AR, IFNAR1, FXN, MLYCD, PDSS1, UBE2D3, SEC31A, RPIA, PHB2, RPS9, METTL26, DLAT, DCP1A, NPM3, TIAL1, NDUFA9, CENPH, MRPS27, ITGA5, UNG, NDUFAB1, NOLC1, SORD, FBRSL1, CTCF, TIPIN, MCCC2, HNRNPA1L2, TUFM, TSEN54, RCL1, MRPS9, DHODH, MED28, CDC25A, SAAL1, EXOSC8, AFG2B, ACTR6, SRSF10, PNPT1, WDR59, EXOC6, SNRPA, MRPL16, OR52A1, MRPL45, KGD4, DMWD, UBE2N, EIF4E, YDJC, NOB1, DUS2, RSL24D1, FANCL, SLC25A19, IDH3A, SLC18A2, NELFA, PPAT, TSFM, NXT2, IRF2, ECSIT, EBPL, TOP1, CBX2, EIF4B, KATNB1, ANP32B, USP39, ISOC1, SATB1, PRDX3, TMPO, TOMM22, RPL10A, ULK3, CWC27, DDX28, CDT1, TTLL12, TFAM, MIX23, RPS6, SMN1, CAPN15, BRD3, SKP2, RPS2, PDCD2, NUP160, SHMT2, TKFC, ESRRA, SNRPA1, GNL3, PTGES3, MRPL38, RBM10, EIF3L, PCLAF, SLC18B1, TAF5, SPOUT1, CIAO2A, HNRNPC, PDCD11, POLR1H, SAPCD2, UBALD2, MRPS31, TGDS, TMEM186, SRSF1, ANKS6, BRIX1, ACP1, SLC25A10, SFXN1, COQ8A, DDX39B, EXOSC5, GATA2, TRMT11, KIF9, RPUSD2, CDCA7, WRAP53, NUDT21, ANP32A, ABCC10, GJB3, IRF7, PAICS, IMMT, RRN3, TSR1, MRPL44, ARRB2, AOC2, NOA1, MRPS34, SF1, GEMIN4, POLR1D, STK26, SDHB, CCT7, HNRNPA1, NKRF, NLE1, STIP1, GRPR, F12, NOP53, IL17C, SART3, PDCD2L, SLC37A4, GLOD4, MRRF, CLUH, POLR2A, PCBP1, LRPPRC, CPSF3, SLC6A5, RPL12, PTCD3, RCC2, AP4E1, MCM7, MCAT, ITGA11, RSL1D1, RPL6, SRSF8, TFB1M, UTP14A, OSGIN2, CCT2, RCVRN, CWF19L1, NUP88, AMD1, DGCR8, RPUSD1, HNRNPM, SSRP1, MTRF1, BCS1L, DCLRE1A, KARS1, HNRNPF, H1-10, NASP, MRPL4, LILRB2
Column: srep03041-s5.xls-Possitive_correlated_top_genes-Associated_Gene_Name
Caption: Supplementary InformationS1

Genes (126): LPP, KCND2, NUAK1, FLNA, GNG12, CLIC4, OPTN, ANK2, FHL1, TIMP2, ZNF274, ATP6V1E1, TP53INP2, CCDC92, HIVEP2, TAGLN, PPP2R3A, HIF1A, LRP12, LOXL2, SEC31A, CREB3, NCSTN, CHST3, CENPF, MAPKAPK2, EXT1, FNDC3B, KIRREL1, CCN2, NAGK, MYH9, IL6ST, ROR1, STMN2, IQGAP3, RABAC1, GRAMD2B, PCDHB11, PRICKLE2, ITSN1, TPM1, RHOC, RALGPS2, RNF11, LAMC1, QSOX1, KLHL29, PIN4, P4HA2, TRAM2, ITGB1, YIPF5, TBC1D2, COL12A1, AGRN, MRAS, RASAL2, SLC30A1, UTRN, ATP2A3, HYI, RBMS1, GPR176, MAP7D1, YPEL5, SPTAN1, ADCY9, CYTH3, MYL9, TMEM127, NABP1, ITGAV, PTTG1IP, LHFPL6, RTL8C, DEGS1, FAM20C, TRIO, DUSP3, ANLN, FOSL2, SGCE, PXDC1, COL5A1, P3H2, CYP1B1, DHCR24, GALNT10, DIP2C, RNF19A, CNN3, TMED9, MACF1, ATOSB, ANO10, AAK1, COL4A1, SEPTIN7, BMPR2, PURB, ZFAND3, MIA2, CCSER2, FUT4, CLIP4, PLK2, CAP1, PDGFC, GLS, MAGED2, HERPUD2, AMOTL2, FERMT2, ZNF281, TAX1BP1, DLGAP4, NDST1, ZFP36L1, MFGE8, NCS1, ATP6V1D, LAMB2, NAV1, KANK2, PLXND1
Column: srep03041-s5.xls-Negative_correlated_top_genes-Ensembl_Gene_ID
Caption: Supplementary InformationS1

Genes (128): DEGS1, OPTN, AMOTL2, PLK2, LOXL2, YIPF5, NAV1, FUT4, TIMP2, QSOX1, CYP1B1, MFGE8, RASAL2, GPR176, KCND2, FOSL2, RTL8C, ADCY9, PXDC1, PLXND1, LRP12, ZFAND3, TAGLN, ITSN1, DHCR24, DIP2C, TAPBP, FAM20C, MAPKAPK2, LPP, CCSER2, PURB, NABP1, NCS1, LHFPL6, COL12A1, IQGAP3, NCSTN, SLC30A1, AGRN, TAX1BP1, TMED9, ATP6V1E1, PTTG1IP, COL5A1, IL6ST, TRIO, ANLN, HERPUD2, TRAM2, TP53INP2, HYI, MAP7D1, MARCKS, SGCE, NDST1, DLGAP4, ITGB1, GLS, CENPF, COL4A1, CLIP4, MYH9, ROR1, PRICKLE2, MACF1, TMEM127, MRAS, RNF11, GALNT10, HIVEP2, RHOC, KIRREL1, SEC31A, TPM1, UTRN, MAGED2, BMPR2, LAMC1, RALGPS2, FNDC3B, CAP1, CNN3, CYTH3, FERMT2, AAK1, RNF19A, MYL9, YPEL5, PIN4, RABAC1, ZFP36L1, SEPTIN7, PDGFC, GRAMD2B, EXT1, HIF1A, ZNF281, CCDC92, ITGAV, CLIC4, STMN2, SPTAN1, KLHL29, PPP2R3A, P4HA2, LAMB2, KANK2, ATOSB, ATP2A3, ATP6V1D, NAGK, CHST3, MIA2, NUAK1, ANO10, CCN2, P3H2, RBMS1, GNG12, FHL1, TBC1D2, ZNF274, PCDHB11, CREB3, ANK2, DUSP3, FLNA
Column: srep03041-s5.xls-Negative_correlated_top_genes-Associated_Gene_Name
Caption: Supplementary InformationS1

Genes (108): HNRNPM, USP39, SRSF1, CDT1, HNRNPF, MRPS31, GNL3, SF1, CTCF, MRPL28, SMN1, RPS6, SSRP1, NELFA, CCT7, KGD4, CWC27, TEX10, SNRPA1, PPM1G, HNRNPC, TAF5, CPSF3, EIF3L, NLE1, EWSR1, ECSIT, HNRNPA3, PDCD2, SEC31A, IGBP1, SRSF2, RPS9, MRPL42, TRA2B, RSL1D1, RPL6, MRPL2, DGCR8, RPL4, MRPL4, MRPL30, MATR3, PCBP1, PLK1, BRIX1, SLC25A3, RPL13A, EXOSC5, NAT10, MRPS30, TSR1, DDX54, NCBP1, SMN2, DLAT, NUDT21, PTGES3, STK26, CCT2, ORC2, EXOSC8, DDX39B, MRPS18C, MRPL16, RCL1, RRN3, ACTR6, HNRNPA1, MCM4, POLR2A, H1-10, MRPS34, SPOUT1, IDH3A, MRPL45, RPL10A, TIAL1, RPS2, MRPL50, PRIM1, TUFM, MCM7, CNOT1, RFC3, SRRT, NOLC1, C1QBP, MRPS9, EIF4B, TOP1, IMMT, MRPL44, EIF4E, SNRPA, RPL12, CENPH, HNRNPA2B1, STIP1, GEMIN4, RFC5, MRPL38, KARS1, CLUH, HNRNPR, MRPS27, ARRB2, SKP2
Column: srep03041-s5.xls-Protein_interaction_gene_list-Unnamed_2
Caption: Supplementary InformationS1

Genes (10): KARS1, NCBP1, RPL6, RPS6, NDUFAB1, PNPT1, PHB2, USP39, RPS9, POLR2A
Column: srep03041-s5.xls-Essential_genes-Unnamed_0
Caption: Supplementary InformationS1

Genes (72): ENOPH1, PAICS, TKFC, CDC25A, TRMU, ULK3, RCL1, UQCRC2, OXSM, PTGES3, SLC6A5, MRM3, AOC2, NDUFA9, SLC37A4, TUFM, MTHFD2, ACP1, DHODH, GLOD4, PNPT1, PIM3, FANCL, GYS1, PPAT, DLAT, PUS1, MLYCD, LARS2, NUP88, SDHB, SLC25A19, UBE2N, NUP37, PRDX3, SLC18A2, SHMT2, TGDS, TRMT11, POLR2A, PDSS1, FXN, PTGES2, MCCC2, RPIA, ELOVL6, NAT10, NUP160, AMD1, NDUFAB1, CWC27, PLK1, UBE2D3, SLC5A6, SLC25A15, KARS1, METTL2A, POLR1H, SLC25A3, MCAT, POLR1D, IDH3A, SLC25A10, PPM1G, TFB1M, RFC5, CS, CBR4, SORD, RPUSD4, STK26, DCTPP1
Column: srep03041-s5.xls-Genes_in_HMR_pos_corr-Ensembl_Gene_ID; srep03041-s5.xls-Genes_in_HMR_pos_corr-Associated_Gene_Name
Caption: Supplementary InformationS1

Genes (35): CS, NDUFA9, ACP1, SLC6A5, PTGES3, UQCRC2, AOC2, MLYCD, PPAT, SLC25A3, MCAT, PRDX3, SORD, IDH3A, SHMT2, SLC25A10, SLC37A4, PAICS, ELOVL6, SLC25A19, MTHFD2, SLC18A2, NDUFAB1, DLAT, PTGES2, SDHB, GYS1, SLC5A6, SLC25A15, RPIA, TGDS, OXSM, AMD1, DHODH, MCCC2
Column: srep03041-s5.xls-Genes_in_Recon2_pos_corr-Ensembl_Gene_ID; srep03041-s5.xls-Genes_in_Recon2_pos_corr-Associated_Gene_Name
Caption: Supplementary InformationS1

Genes (31): CCN2, NUAK1, PPP2R3A, PLK2, BMPR2, ATP6V1D, GLS, NDST1, CHST3, TRIO, HIF1A, ADCY9, LOXL2, RNF19A, DUSP3, MAPKAPK2, EXT1, ROR1, HYI, ATP2A3, CYP1B1, P4HA2, NAGK, FUT4, DHCR24, SLC30A1, AAK1, PIN4, GALNT10, ATP6V1E1, DEGS1
Column: srep03041-s5.xls-Genes_in_HMR_neg_corr-Ensembl_Gene_ID; srep03041-s5.xls-Genes_in_HMR_neg_corr-Associated_Gene_Name
Caption: Supplementary InformationS1

Genes (14): ATP6V1D, DEGS1, DHCR24, P4HA2, LOXL2, ADCY9, CYP1B1, GALNT10, EXT1, NAGK, CHST3, GLS, NDST1, ATP6V1E1
Column: srep03041-s5.xls-Genes_in_Recon2_neg_corr-Ensembl_Gene_ID; srep03041-s5.xls-Genes_in_Recon2_neg_corr-Associated_Gene_Name
Caption: Supplementary InformationS1

Paper: PMC3807112
